Source: Rummagene, which extracts columns of genes from supplementary tables. Genes are given as human symbols even where the study used another organism, and not in the table's order.

Genes (38): IWS1, SUPT5H, CELF6, AGO2, RBM8A, SRRM4, HSPA8, PRPF19, EIF4A3, THRAP3, PABPC1, RBM11, CPSF3, BARD1, SNW1, SETX, PAPOLA, CELF3, PCF11, U2AF2, RBMX, CTR9, MED18, DAZAP1, CNOT1, CPSF4, CELF4, ACIN1, TNRC6C, NAB2, TOB1, DDX5, TRA2B, PAF1, SRPK2, RBM25, TNRC6B, TIA1
Column: elife-09214-supp1.xlsx-B-GeneName

Genes (512): DIPK2A, GBP4, MBIP, AEBP2, VIRMA, ITGAV, TMEM41B, HSPH1, TXN, PTPRK, SOAT1, TFDP1, CD276, TRIM9, WNT10B, NKX3-1, COIL, LEMD2, ANKRD46, TINAGL1, MAP9, GMEB2, POLD3, IPO8, AHR, ZNF185, SPARCL1, DSTYK, DUSP12, CTR9, EPAS1, C10orf88, CREBBP, STK11IP, PIK3C2A, ITGAX, SPTLC2, GABARAPL1, GOT2, AACS, GADD45A, TRIM47, PTP4A2, GLIS1, NDRG1, PRDX4, USP22, PGM1, ELL2, ECHDC3, NACC2, SDSL, RNF38, BTRC, NECAP1, TMTC4, P3H2, SDC1, MSX1, NEUROG2, CARS1, YTHDF1, GLIPR2, HDAC8, ATP9B, AGL, BIRC2, HMG20B, SNX3, ALS2CL, ETNK1, ABCF2, RAB11FIP1, SAR1B, SERTAD1, LHFPL1, KY, GOLGA4, MTRES1, ZNF12, FAM91A1, PAEP, APOL6, TIGAR, PTPRE, LCLAT1, SLC9A8, COTL1, ETF1, BICRA, C1GALT1, MAP3K1, RNF8, ZNF260, CCNY, TOMM7, ZFP36L1, TRIM36, TFDP2, IVD, GPNMB, VSIG1, SFSWAP, ATRN, MED30, TIPRL, NAMPT, ARF6, MRAS, APPBP2, STX12, C11orf24, NXT2, GLTP, BNC2, ARHGEF10L, UBXN8, WHRN, SIKE1, CD83, ARHGAP23, MEX3B, ZNF608, MAN2A2, PTPN3, CAMSAP1, ELP3, USP7, MED15, PIF1, TEX30, GEM, RFLNB, GADD45B, BNIP1, PSMB6, AUH, SIRT4, GATAD2A, ZFP90, VAPA, MYO5A, CDC25A, STX2, TUBA1B, UBE2I, TRPS1, MTM1, GPT2, BMS1, RP9, TWSG1, TCEANC, PDIK1L, ATP11C, DDX46, LGMN, MAPK13, SDC3, FERMT1, NOAZFP, ZFP1, ATP5MJ, SAE1, ZHX2, CHCHD6, B4GALT6, SMYD3, SMARCA2, ZNF346, PTPN11, STK35, PPARG, POPDC2, TOP2A, ITM2C, GKAP1, SHQ1, SOS1, RCBTB2, TEX15, ZNF33B, RPGR, MMP7, NLK, IL4R, ANKRD10, IFNLR1, MOSPD1, KLF4, TSEN15, EIF4G3, STING1, MACIR, ZNF688, TNFRSF19, SETD7, MIS18A, REEP3, MBNL2, GORAB, BARX1, ARHGEF19, RNF111, FAF2, MYBL1, ZNF331, ZFR, DYNC1I1, SHH, TMEM144, ASB13, ZDHHC21, POP4, WDR45B, IQGAP1, KCMF1, PCM1, PCSK5, DAD1, USP31, IFT52, USP10, PRPF19, LIAT1, GFPT2, CSRP2, NLRC5, EPS15L1, RGS2, FBXL12, C6orf58, PMEPA1, IFNGR1, PSD3, PEX5, TINAG, PLD2, EDN2, HPX, YAE1, RNF6, SLC61A1, ELAVL1, ZBTB34, HRNR, MAP3K7, FGFRL1, ABHD2, CLPTM1, MRPL11, TMPRSS11D, LAMP2, CPEB4, MEX3D, PIGK, SMO, HIC2, SOD3, CNOT8, NEK1, LOC728743, MAP3K8, MED10, ETS2, USF3, SLC41A1, BCORL1, MAPK9, CHD1L, TFAP2C, MYLK2, ZC3H4, FGFBP3, SP1, ZCCHC24, MIGA2, VAPB, ZBTB2, TBC1D13, SNRNP70, ARHGAP12, PKDCC, DHX9, SNX29, ABTB3, RNF44, NIPA1, XPO7, KIF3C, PPP4R3A, ZW10, ABCD4, OTUD3, PTAR1, SSX2IP, MAPKAP1, TAF15, FAR1, IL7R, MKRN1, RBM3, KLHDC10, ZNF682, CASP8AP2, SLC4A4, NFIC, COPS4, PABPC4L, PRPSAP2, MKNK2, YPEL5, MGLL, SENP6, RAB6A, CREB5, CEP350, BPGM, TFE3, NCAPH, SH3TC1, SLC39A11, C5orf24, CLEC2D, EFR3A, SEC24A, PARP16, MAP2K3, CTNNBIP1, EBAG9, LRRC27, ZNF200, ZC3H7A, ZNF592, CBFB, FAXC, AP2B1, FECH, TNS3, ISOC2, ZBTB43, TCEAL9, SMAP2, CNTLN, FOXA1, KRT80, THUMPD1, ZNF133, ZIC2, KIF21A, CYCS, HOOK1, BLOC1S6, SLC38A2, NBAS, GNA11, RASEF, GUCY1B1, AKR1E2, SLC45A1, SEL1L3, DBT, CARD19, C2CD2, ZBTB38, ZNF25, LRCH1, PCGF5, C1orf52, MRFAP1L1, FCHO2, SSR2, ALDH5A1, L1CAM, ARSD, FBXO28, GPCPD1, DYNC2H1, RAN, RCC2, KDM6A, AHDC1, NGDN, MR1, TMEM170A, SPAG9, MTFMT, IFI16, CCSER2, ZNF626, PLEKHF1, LAPTM4A, SREK1, UPP1, AGPAT3, SRP9, CBX7, VWA1, HMOX1, MRPL23, DNAJA2, SLITRK4, UTP14A, PLPP7, ZNF689, DNAH5, BCL7B, SAMD5, ZFAND3, IFT57, ABLIM3, OLA1, NFU1, NEDD4L, TICAM1, NPTXR, PARP14, ZNF2, CCDC117, PERP, SQOR, LMNB1, MGST1, AHNAK, ADAMTS3, C19orf12, H6PD, PTGER4, PLXNA1, CAMK2N1, LMO3, HGSNAT, CHAMP1, CDK14, MCM2, REST, MTDH, NIN, EPB41L5, EDN1, GOLM2, DDX6, MYSM1, ZNF329, FNTA, HNF4G, EPS15, CAMK2D, CCDC126, SPRY1, FBXL17, CEP170B, PPA2, LRP5, STAG2, PHETA1, COX7A2, C1orf216, NUP210, MAP2K5, UBE2W, IGBP1, VPS50, GALNT12, RASA3, ACSL4, COXFA4, CAPRIN2, SLC9A1, HES1, TLE5, AHCTF1, COL16A1, LURAP1L, WNT7B, INPP1, SLC25A14, SNX4, GPHN, RALA, DAW1, TENT5A, TENT4B, CALD1, ALG10B, SLC15A4, UBR1, CREM, UPF2, HSD17B4, VHL, TAF4B, PCMTD2, ALAS1, RBBP6, VEGFA, MEIS3, LRATD2, OLFML2B, ZNF684, MTFR2, ARMCX2, QSER1, VPS53, DDX3X, RIOK2, ZNF43, NMI, SNRPE, SBNO1, ENAH, BAZ1A
Column: elife-09214-supp1.xlsx-C-geneName

Genes (263): ROR1, RBBP5, RXFP1, AXDND1, RAD54B, PLEKHF1, ECSCR, AHCYL2, SASH1, ISM2, FAM170A, ACSM4, TMEM171, KCNE5, AFAP1L1, CAMLG, CSMD3, THTPA, CRTC3, ZNF737, BAHD1, RBM43, AMHR2, PRRX1, TIMM44, LAPTM4B, GFPT1, PWWP2B, SRPX, CCNB2, CSDE1, RAB29, ZNF846, NIPA2, HELZ2, SQOR, C5orf24, LIX1, WASF2, TRAPPC10, APBA1, OSBPL3, RPTN, HCRTR1, PRRC2B, MYBL2, DRC11L, TTC39A, ESYT3, TENT5B, RAP2A, WBP2, CRISPLD2, DGAT2L6, C9orf152, HTRA3, ZNF764, MCF2, THEMIS, MFSD6, RASL10B, KCNJ12, RIMBP2, GJD4, FAM221A, CILP, ZBTB34, PROSER2, SUN2, TACSTD2, TMTC1, GJD3, RBPMS2, SH3GL2, LMBR1L, GNA15, SPG21, BCORL1, PLD2, CPNE2, WDR13, TRIM25, IPO8, TXNDC15, MAP4, NYX, MEAK7, MINK1, CCNY, ENDOG, AGBL3, EPHX1, PPP6R3, SH2D1A, BAZ1B, STAU2, GNE, SAV1, ESPL1, PNOC, PYGL, UNC45A, RALGPS1, POMK, RPH3A, APOL5, DEPDC7, TMEM191C, SLC35A3, GGACT, PHAF1, RELB, EPB41L4B, LBR, PPP1R8, SLC38A7, ITGAD, POTEA, PROM2, QSOX1, LIN7B, SPSB1, BRPF3, SYPL1, MYO6, ZNF100, ACTL8, DOLPP1, ARF3, CCDC88C, CTDSPL2, LRTM3, SHISA7, ZNF148, HP1BP3, SLC4A3, MCM5, BAIAP3, SPON1, PRX, COL12A1, SLC5A10, GBP7, CLEC4A, MAPK9, TXNDC11, FGFR4, ZBP1, CCIN, TREH, RASGEF1C, ZSCAN18, EPHA2, APBB1, NAP1L4, SEMA6D, MALSU1, IP6K3, NT5C3A, TMEM123, FZD1, BEX3, CDH3, SH3RF1, RYBP, RFLNB, SEC16B, MTMR1, CDH17, GNRHR, RPS13, PLD4, CDK2AP1, IQSEC1, GIPC3, TSEN2, LRRC39, GRIPAP1, GJA10, GARIN2, ATF6, MATN3, TMEM132B, UBAC1, PSMB2, PRR23E, MYO5C, ASXL2, TBX19, SYDE2, IL22RA1, FBXL4, LBH, CALD1, IGFBP3, PPP2CB, CITED1, KMT5B, TRAP1, PEF1, CLSTN1, PDZD4, TMPRSS5, KLRD1, RAB9A, NFATC1, PLXNA1, ADGRD1, IL22RA2, FER1L6, BRF2, C1orf21, PWP1, ALPK3, ABCA13, SLC38A1, TCF7L1, FAM110D, RALA, DEGS1, ARHGEF2, RALBP1, MTMR12, ZFP69B, ATAD3C, IRAK2, AKNA, TMEM160, SP3, CMTR1, SKOR1, IER5, LAPTM5, TLE2, FAM171B, SHISA2, SPANXN3, COL15A1, SETD9, CPNE8, ADCY7, LAPTM4A, NPM2, C5orf47, CARHSP1, PRDM15, CFDP1, IL21R, SPOCD1, PODXL2, SACK1B, EHD2, TMPRSS11B, CFL2, RASA2, TTBK2, ZNF248, ACSM1, ZNF785, EFNA5, MMP17, BTBD2, LRRN4
Column: elife-09214-supp1.xlsx-C-Downstream_Tandem_Gene

Genes (205): FNDC3A, HELZ, RNF111, PTPN13, DAD1, TCEAL8, CAMK2N1, NUDT12, NEDD4L, SPTSSA, MCCC1, KDM6A, KAT6A, CARS1, ZNF599, ARHGAP12, TTC12, PHETA1, SLC41A1, PARD6B, NIPSNAP2, MAP3K7, SOS1, USP9X, SF3A3, USF3, INTS10, TENT4B, FAXC, RAB27A, BAZ1A, LAP3, ZBTB34, CCNY, FKTN, MIGA2, CDH6, CHCHD6, PARP14, ZNF133, FERMT2, SKI, PTPRE, GLTP, IVD, INO80, TLE4, LATS1, PRR14, BPTF, PAPOLG, STK39, ELAVL1, TEP1, PTPRK, EMSY, CREBBP, DYSF, MAPK9, PLRG1, PDP2, ANP32E, C1orf216, KLF4, GATAD2A, COPS4, TFPI, EEF2K, CCBE1, ETF1, ZNF138, SENP6, ITIH5, CAMSAP1, COIL, MAPKAP1, NFIC, GBX2, TRABD2B, STX12, RUMY2, TRIM21, GOT2, PHF6, EPS15, ZNF592, GFRA1, CD83, YTHDC2, ZBTB38, EPG5, ZHX2, TARBP1, SIPA1L2, CMAS, KIF21A, COTL1, GPCPD1, TCAIM, OCIAD1, FLYWCH1, ZIC2, CCSAP, ARHGAP23, SUPV3L1, RNF8, SPRY2, ALAD, PCOLCE2, ALDH18A1, DAPK1, PDE10A, RAB6A, VPS53, RCC2, UTP25, TMSB4X, UGGT2, RLF, RP2, ABLIM3, DTNB, TIMM17A, GMFB, OAF, BANP, TNRC6A, MB21D2, GUCY1A1, GLI2, SKIL, STARD3NL, NBAS, PKD2, CPEB4, ISL2, ARFGAP3, RTL3, MLLT1, SMYD3, PTTG1IP, THUMPD1, ZNF264, GEM, SEL1L3, PRDX4, UBLCP1, MTM1, API5, FOXA1, PLPP7, MED30, TENT5A, IFI16, TDRD3, BNIP3L, BCL7B, SALL1, SLC45A4, IFT88, NXNL2, SLC45A1, SYF2, SLC26A2, IQGAP1, PIF1, ZNF805, C2CD4C, ATP5MJ, STK10, ITSN2, FGFBP3, GPT2, DNAJB6, ST3GAL1, NFKB1, DGKH, GOLGA4, TNFRSF10D, UPP1, SEPHS1, B3GNT7, IL4R, ZNF18, SIKE1, RASD2, STK40, LAMP2, SNAI2, SPAG9, LSM4, MTMR12, PDK3, H6PD, TLE5, CCN2, NLK, BLOC1S6, ZYG11B, TFDP2, EBAG9, ZNF346, ENAH, ZC3H7A, ZC3HC1
Column: elife-09214-supp1.xlsx-D-geneName

Genes (302): KCNG1, GRSF1, RNF138, YTHDF1, RNF38, SHQ1, CUL3, DERL1, TBC1D13, AHCYL1, RMI2, SPTSSA, PABPC4L, SEC22A, FBXW11, VAPA, KDM6A, OCIAD1, SAP130, CNIH4, NLK, ZNF229, ME1, NRN1, YES1, HSPH1, PLPP7, IPO8, CHCHD6, GAB1, KIAA2013, UBIAD1, ZHX2, SNX13, CHRAC1, PARP14, CCNY, ATF1, SFSWAP, ZNF286A, DNAJC13, MKRN1, ANP32E, PARP16, PGRMC1, NRIP1, YAF2, BBX, ZNF331, DNAJB6, CEMIP2, CDK20, RARS1, USP33, REST, PDP2, GPAT4, TULP4, DAPK1, HIC2, RPS6KA3, NUDT19, PPP2CB, RAB27A, YPEL5, FBXO28, TIAM1, MLLT1, C10orf88, RAPGEF3, MAP2K5, CNOT8, AGTRAP, USP10, UTP11, LAMA1, CDK14, SAYSD1, OXSR1, IREB2, OSGIN2, ZNF74, FAM222B, CLEC11A, HELZ, SLC4A3, ITPR2, ZCCHC7, PREP, FAH, GMFB, RPRD1A, SCAF11, ARHGAP29, MRPL1, FBLIM1, CNOT10, TOMM7, STK39, GLIPR2, XPO6, TACC1, NGDN, FAT4, NFYB, ZNF780A, STK40, PPIF, SBNO1, TRAF6, UFM1, FLRT2, ORC5, ZNF362, SOAT1, SGMS2, GTF2A2, DCUN1D5, SERTAD1, GOLGA5, ZFPM2, NEIL2, PHF14, UBE4B, SERPINE2, VDAC3, CDH6, C1orf159, ZNF444, GNS, FBN1, ALPK2, DDX3X, SAMD9L, BRWD3, CEP120, TMEM248, RBBP6, HES1, TMEM41B, ZC3HC1, NFX1, IVD, STK17B, TRPC1, MRPL4, KLHL8, TRMT9B, ST6GAL1, IQGAP1, EPS15, SEL1L, GABARAPL2, C17orf58, ATF7IP2, HINT1, ZNF823, CUL2, PWWP2A, ADCY9, MSX1, ARF6, OAF, FBXO33, FZD6, BICRA, ELN, MRFAP1L1, RCOR3, GOLM2, GJA1, PIK3CB, OTUD3, STARD3NL, GGH, ESD, NINJ1, CEP170B, GSTP1, DHX9, ALKBH8, RHBDD2, HMG20B, TCTN3, EVI5, PHLPP1, TAMM41, ZSCAN9, BNC1, RNF8, LIMCH1, KLF5, ZNF202, SLC35C1, THEM4, TMEM170A, ZC3HAV1, MTMR6, CLK4, XPO7, SUMO1, OXR1, USP7, ZBED11, MCM3, PPP1R21, ZNF346, SIGMAR1, GLTP, MYSM1, DYNC2H1, GPAM, SUPV3L1, ZFYVE1, AMPD2, CDK5RAP2, CDK5RAP1, SRGN, IRF2BP2, DUSP12, SUB1, CHD1L, RRP15, HS6ST1, SGPP1, CCSER2, MRPL11, TNRC6B, IMPACT, RNGTT, ZNF627, USP9X, ZNF662, CCBE1, SKI, GEM, NFKBIA, TOX, COX19, TINAGL1, UTP25, SLAIN2, CTHRC1, TENT4B, ZFP90, PRELID2, CCDC93, IFT81, TTC8, SNAI1, MBIP, TCEAL8, SEMA4F, KLHL24, SLC2A3, WFS1, C19orf12, SDE2, NCAPH, IPO5, WDR45B, TMEM242, OAT, TGDS, SDC2, LATS2, PAQR8, SOS1, ATAD2B, SAE1, TAF4, CTNNBL1, MRFAP1, PRKCD, TENT5A, PGM2L1, NUP58, NUP93, TRPS1, ATP9B, ZC3H7A, PCNX1, TFRC, PTPN21, RNF4, RRAGB, SDHB, PLXNA1, TMEM87B, PLD6, CLEC2D, GLUL, TOP2A, PSMB6, TEP1, PNPT1, SNX12, TCAIM, RPS19BP1, TMEM168, LSM4, MBTPS1
Column: elife-09214-supp1.xlsx-E-geneName

Genes (141): POPDC3, SKOR1, AXDND1, KIF1B, ATP13A2, NEK3, ZZZ3, RSL24D1, EHD2, ADCY7, SCN3B, MEP1B, POU2F3, NPPB, FBLN7, POR, CMTR1, PLXNA1, NPR3, CDH17, ENDOU, ZNF285, RYBP, TMPRSS12, IL17F, FAM124B, FBLL1, PRR23E, CYP2U1, BAHD1, EFHC1, PLEKHA2, LMAN1, ZNF780B, GPR32, THEM5, CPQ, NYX, SLC7A3, GSG1L, TACSTD2, PPP4R3B, CNIH1, GRHPR, WDR89, FDFT1, HCRTR1, ALDH18A1, CTHRC1, HDGFL3, FARP1, HYKK, DISP3, GNE, KRTAP19-8, CTDSPL2, COL23A1, TMTC1, TBC1D26, CWF19L2, MMP13, TRAF5, EIF1AX, TMEM191C, CRISPLD2, VSTM2L, ZC3HAV1L, CILP, STON1-GTF2A1L, CTSL, GJD3, CCIN, KLF8, GJD4, CHGA, ADAP1, FGFR4, SLC22A13, HK2, HRH4, ADSL, CRY2, PLD4, FAM193A, MMP17, FZD1, OXR1, DEGS1, VGLL4, TMEM181, EGLN3, CRTC3, TRPM3, PLD2, STRIP1, RNF223, NAPEPLD, ABCA4, ENDOG, NPM2, VPS26A, TTC39A, LIMK1, FRAS1, TXNDC11, NFATC1, SAMD9, CARHSP1, LEFTY2, DNAH7, GXYLT1, HSF2, ICAM1, GIPC3, PRX, ATP8A2, SLC10A4, CHST15, PRRC2B, GFI1, TRIM71, ARID3C, C1orf167, SMARCA5, SYT14, ENOSF1, LBH, ATP2A2, SLC38A8, CFDP1, ATF6, BST1, RELN, YEATS2, TDRD12, THTPA, GSTM4, CDK2AP1, CDH3, GALP, CSMD3
Column: elife-09214-supp1.xlsx-E-Downstream_Tandem_Gene

Genes (52): TBC1D23, ZNF738, ZNF626, MYOM1, ZNF302, VPS53, PGA3, UBE2J2, DES, ZNF518B, R3HDML, MGAM, KDSR, EGR3, STK11IP, DEPDC7, TMEM177, AQP1, SPEF2, C3, IL1R2, ATP2A3, RGS14, ATXN3, DBR1, ZNF671, ZNF418, CD93, EIF2B5, WDFY1, ALAD, RARS1, FAM107A, ZNF772, DPEP2, VAMP4, SIGLEC9, ZNF775, APOL4, PIK3R5, FGG, EXPH5, THUMPD1, HAVCR2, SCNN1G, FCHO2, ZNF525, WNT9B, CLK4, LRRC27, HACD1, FNDC3A
Column: elife-09214-supp1.xlsx-G-Read-Through_GeneName

Genes (51): AP1S3, HDHD3, BIN3, APOL3, A4GNT, VN1R1, RFLNB, THBD, ZNF737, TCP11L1, SPEG, MYOC, POGLUT3, DVL3, TMEM171, TRIP11, BCL2, DPEP3, PTPN4, SCNN1B, NIT2, TNFSF14, HAVCR1, COL23A1, ACOX2, LOC728743, PIK3R6, C1QTNF12, MLNR, ZNF493, PWWP2B, FBLL1, FGA, IL1R1, LPIN2, SLC4A3, GOSR2, ZNF417, PGA4, ZNF765, ST8SIA6, ZNF154, ACSM1, SIGLEC7, GHRHR, P2RX1, HNF4A, IL7R, SLC34A1, WDR1, ZNF181
Column: elife-09214-supp1.xlsx-G-Downstream_GeneName

Genes (56): SPAG16, MTMR8, PALLD, LDLRAD3, C8orf44-SGK3, PALM2AKAP2, CNKSR3, PABIR2, COPB2, ELP2, PLP2, PRSS23, GPSM2, DRAM1, ZFP90, SPAG17, CTSC, NME7, WDR3, MLX, NNMT, SLC16A12, SMIM3, TAF10, AP3S1, EME2, PACRG, CA13, SCGB1A1, ERC2, DIPK1A, CLDN12, TMED3, BICC1, SAMD5, KRABD4, DIP2C, LRRK1, CBFB, NDUFV3, MRPL33, CR1, ATF2, EHHADH, LRRC8B, LEPROT, H6PD, TVP23C, C4BPA, CHST9, NPAS3, PFKFB3, CLVS1, CCDC7, CEP43, MBNL3
Column: elife-09214-supp1.xlsx-H-GeneNames_Gene1

Genes (59): ZNF674, SPSB1, MINAR1, BACH1, CBR4, AQP4, ASB12, PRKCQ, LRRC8C, CDK14, MRPS22, TVP23C-CDRT4, ITGB1, SASH1, FZD4, CLCC1, SGK3, WNT5A, RAP2C, PSMC3IP, IDI1, LVRN, SPSB3, AHNAK, BABAM2, PRR5L, LIPA, CHN1, CD55, PHAF1, CR1L, CDH3, SPAG17, MOCOS, NREP, PLAC1, ILK, IPCEF1, ATP1B1, RAB38, DPH6, ASPH, PKNOX1, TMEM135, VWC2L, TMEM178A, PRICKLE3, LEPR, CA3, PALM2AKAP2, CHSY1, RBM7, EGLN3, TMED5, RPL5, CCR6, WDR3, WASHC3, IRGM
Column: elife-09214-supp1.xlsx-H-GeneNames_Gene2

Paper: PMC4744188 (part 2 of 2)
